Paper: PMC7789228
Gene lists read by software from the paper's tables and supplementary files (Rummagene). Names were converted to human gene symbols, whatever the organism studied; row order is not kept.

Column: JEV2-10-e12038-s002.docx-0-Gene_name
Caption: Supporting Information  Click here for additional data file
Genes (12): MT-ATP6, MT-ND1, MT-ND3, MT-ATP8, MT-ND6, MT-CO1, MT-ND2, MT-ND5, MT-CO2, MT-CO3, MT-CYB, MT-ND4
